Paper: PMC11744934
Gene lists read by software from the paper's tables and supplementary files (Rummagene). Names were converted to human gene symbols, whatever the organism studied; row order is not kept.

Column: 13040_2024_420_MOESM1_ESM.xlsx-Table_S2-Unnamed_1
Genes (298): FGFR1, RNF111, ATXN3, NUP93, ACVR2A, NFE2L2, CYLD, TMSB4X, RUNX1, CDKN2C, BAP1, CTNNB1, EIF1AX, MYH9, BCL2L11, CDKN2A, CTNND1, RXRA, NF2, GNAS, H1-4, TCF7L2, TP53, KMT2D, HGF, AMER1, FOXA1, MAP2K1, MECOM, THRAP3, PTEN, RNF43, SOS1, NRAS, TGFBR2, TET2, IRF6, MUC6, MEN1, CBFB, MSH2, ELOC, MSH3, RBM10, ARID1A, RPL22, EGR3, EEF2, LATS1, SETD2, NOTCH1, LATS2, GABRA6, MYC, RPS6KA3, PIK3CA, GATA3, DNMT3A, IDH1, IRF2, SPTA1, ARID2, CREB3L3, SMC3, FOXQ1, XPO1, IL6ST, PDS5B, PLXNB2, KIF1A, ATR, ZFP36L2, DAZAP1, STAG2, MED12, TBL1XR1, RFC1, BRCA1, FAT1, SMC1A, PHF6, ZFP36L1, ARAF, PLCB4, AXIN2, RASA1, RET, FGFR2, KDM6A, FUBP1, TLR4, SPOP, CD70, CHD3, HLA-B, BTG2, INPPL1, SMARCB1, PTPRC, APOB, MYCN, JAK3, SPTAN1, MAP2K4, BCOR, ESR1, RAC1, TNFAIP3, ALB, SMAD2, POLQ, EPHA3, GNA13, FGFR3, CDK4, CUL1, RARA, U2AF1, FOXA2, SCAF4, PCBP1, ELF3, KRT222, RHOA, GPS2, ERBB3, TCF12, ATF7IP, VHL, PIK3R1, DMD, TBX3, SMARCA1, KIT, TSC1, PIK3CB, CDK12, USP9X, APC, BRCA2, LEMD2, CD79B, GNA11, TGIF1, ZCCHC12, FLT3, RAD21, COL5A1, POLE, ALK, ERCC2, ZC3H12A, PTMA, SMAD4, PRKAR1A, CHEK2, ZMYM3, PSIP1, MGA, RRAS2, ASXL2, NPM1, RAF1, ARHGAP35, RB1, CACNA1A, AXIN1, ACVR1B, SF3B1, PMS2, PDGFRA, EPAS1, SIN3A, ZBTB20, TXNIP, WT1, CDH1, JAK1, CSDE1, SOX9, MAP3K1, RPL5, ZNF133, ZFHX3, CASP8, CEBPA, KEL, MAX, PLCG1, KDM5C, KANSL1, NIPBL, RHOB, CIC, TAF1, AKT1, ASXL1, GNAQ, ACVR1, MACF1, GRIN2D, MET, SRSF2, RHEB, PPP6C, CCND1, EEF1A1, PIM1, NSD1, NCOR1, HRAS, PTPRD, UNCX, RIT1, HUWE1, MTOR, GTF2I, PGR, ZBTB7B, CDKN1B, PIK3CG, SOX17, CUL3, CYSLTR2, NOTCH2, DHX9, DICER1, CHD8, IDH2, PPP2R1A, CREBBP, KMT2C, MSH6, AR, ERBB2, ATM, TENT5D, STK11, ZMYM2, KLF5, PMS1, NUP133, SMARCA4, PTCH1, AJUBA, ARID5B, ERBB4, BRAF, H3-5, CDKN1A, H3-3A, MGMT, KRAS, HLA-A, PTPN11, KMT2B, DACH1, CNBD1, TSC2, DDX3X, EPHA2, ATRX, CHD4, SF1, DIAPH2, POLRMT, KEAP1, ABL1, PAX5, FBXW7, H1-2, B2M, KMT2A, MYD88, FLNA, LZTR1, CARD11, PBRM1, TRAF3, EGFR, PIK3R2, PPM1D, MLH1, IL7R, NSD2, BCL2, MAPK1, SETBP1, EZH2, PTPDC1, EP300, NF1, ZNF750, CTCF, MAP3K4, CNOT9, BRD7, JAK2

Column: 13040_2024_420_MOESM3_ESM.xlsx-Table_S9-Unnamed_2
Genes (15): IDH1, PPP2R1A, EGFR, FBXW7, MED12, GNAS, ERBB2, BRAF, SF3B1, KRAS, SMAD4, BCOR, NRAS, CTNNB1, HRAS
